Source: Rummagene, which extracts columns of genes from supplementary tables. Genes are given as human symbols even where the study used another organism, and not in the table's order.

Genes (7): LHX3, LHX4, WNT5A, ARID1B, SIX1, GLI4, SIX6
Column: fgene-12-697549.nxml--Gene_variant_hg19

Paper: PMC8386283
